Paper: PMC7591747 (part 2 of 2)
Gene lists read by software from the paper's tables and supplementary files (Rummagene). Names were converted to human gene symbols, whatever the organism studied; row order is not kept.

Column: Table_5.XLSX-A549_GSE147507-GeneName
Caption: to target HMOX1 and SCRAB1 that interact with the ORF3a and NPS7 virus proteins (**Supplementary Table S5**)  Gene expression data of SARS-CoV and SARS-CoV-2  Click here for additional data file
Genes (128): ADAR, AHNAK2, APOL1, APOL6, AREG, B2M, BCL2A1, BIVM-ERCC5, C1R, C1S, C3, CCL20, CDH1, CEBPZ, CFB, CFH, CMPK2, COL1A1, CP, CXCL1, CXCL2, CXCL3, CXCL5, CXCL8, DDX60, DDX60L, DKK1, DTX3L, EDN1, EEIG1, EHF, EIF2AK2, ESF1, FGA, FGB, FGG, FILIP1, FLCN, GBP1, GBP3, HELZ2, HERC5, HERC6, HIF1A, HSP90B1, IFI16, IFI27, IFI35, IFI44, IFI6, IFIH1, IFIT1, IFIT2, IFIT3, IFIT5, IFITM1, IFITM3, IFT81, IRF7, IRF9, ISG15, KLHL21, KRT4, KTN1, KYNU, LAP3, LGALS3BP, MAP3K14, MAP3K8, MMD, MX1, NCOA7, NECAB2, NEU1, NFYB, NPIPB5, NPTX1, NT5DC2, NUCB2, NUPR1, OAS1, OAS2, OAS3, OASL, OSGIN1, PARP10, PARP12, PARP14, PARP9, PDK4, PHF11, PLA2G4A, PLSCR1, PNPT1, PSIP1, PSME2, PTGS2, PTPN12, PTPRE, RAP1GAP, REC8, RIGI, SAMD9, SAMD9L, SAMHD1, SAT1, SHFL, SMARCA1, SNAP25, SP100, SP110, SQSTM1, STAT1, STAT2, STEAP1, SYNE1, TCIM, TDRD7, TM4SF20, TRIM14, TRIM25, TRIM34, TYMP, UAP1L1, UBE2L6, UQCRB, USP18, WDR81

Column: Table_5.XLSX-NHBE_GSE147507-Gene_name
Caption: to target HMOX1 and SCRAB1 that interact with the ORF3a and NPS7 virus proteins (**Supplementary Table S5**)  Gene expression data of SARS-CoV and SARS-CoV-2  Click here for additional data file
Genes (595): ABLIM1, ACLY, ACSL1, ADAM19, ADAM28, ADAM8, ADD3, ADRB2, AFAP1, AFAP1L1, AKAP12, ALAS1, ALDH1A3, ALDH3A1, ALOX15B, AMPD3, ANGPTL4, ANK3, ANKAR, ANKH, ANXA1, ANXA3, ANXA6, ANXA8L1, APOBEC3C, AQP3, ARF4, ARHGAP25, ARHGEF2, ASS1, ATF4, ATG9B, ATP1B1, B4GALT1, B4GALT2, BACE1, BBOX1, BCL3, BHLHE40, BID, BIK, BIRC3, BLNK, BLTP2, BMP2, BPGM, BST2, BTG1, BTG3, C1QTNF1, C1R, C1S, C1orf21, C1orf74, C3, CARMIL1, CBR1, CCDC138, CCDC14, CCDC24, CCDC9B, CCL20, CCN2, CCNA2, CCND2, CCT5, CCT7, CD109, CD74, CD82, CD86, CDA, CDC25B, CDC42EP2, CDCP1, CDH10, CENPA, CENPF, CEP55, CETN3, CFB, CHKA, CHST2, CHURC1, CKAP2, CLCA2, COL12A1, COL8A1, COPG1, CORO1A, CORO2A, COXFA4L3, CPA4, CPT1A, CRCT1, CREG1, CREG2, CSF2, CSF3, CSGALNACT1, CSNK1E, CSRP1, CTDSPL, CTPS1, CTSC, CTSH, CWH43, CXCL1, CXCL14, CXCL16, CXCL2, CXCL5, CXCL6, CXCL8, CYBRD1, CYP27B1, CYP4F3, CYRIA, DAPP1, DBP, DDR1, DDX23, DEK, DRAM1, DSC2, DSC3, DSG3, DST, DTD2, DTX3L, DUOX2, DUSP1, DUSP10, DUSP4, E2F4, EDN1, EFCAB7, EFNA1, EGFL6, EHD1, ELOA, ELOVL1, ELOVL4, ENDOD1, ENO2, ENTPD3, EPHA2, EPHA4, EPSTI1, ERF, ERRFI1, ETS1, EXPH5, EXTL2, F3, FAM110C, FAM167A, FAM50A, FAT2, FAT4, FDPS, FEZ1, FGF1, FGFR2, FKBP5, FLII, FLNB, FLRT2, FLRT3, FN1, FNDC3B, FNIP1, FOSL1, FOXO1, FST, FUT2, FXYD5, FYB1, G0S2, GABRP, GBP5, GBP6, GCLC, GCN1, GJB2, GJB3, GJB4, GLRX, GNA15, GNS, GOT2, GPNMB, GPSM2, GTPBP2, GULP1, HAS3, HBEGF, HCAR3, HDAC7, HDGF, HEG1, HELZ2, HEPHL1, HERC6, HIVEP2, HK2, HMGB3, HMGCS1, HMOX2, HSD11B1, HSD17B3, HYI, HYOU1, ICAM1, IDI1, IER3, IFI35, IFI44, IFIH1, IFITM1, IFITM10, IFITM3, IFNGR1, IGFBP3, IKBKE, IL1B, IL1RN, IL32, IL36G, IL6, IL6R, IL7R, INHBA, IRAG2, IRAK2, IRAK3, IRF2BPL, IRF7, IRF9, ISG20L2, ITGA5, ITGB3, KCNMA1, KCTD11, KIF3C, KIRREL1, KLHDC8B, KRT15, KRT16, KRT17, KRT23, KRT24, KRT6B, KRT75, LAMB3, LAMC2, LAP3, LCA5, LDLR, LETM1, LGALS8, LGALS9, LIF, LPCAT3, LRATD1, LSS, LTB, LTBP2, LXN, LY6D, LYN, MAB21L4, MAF, MAFF, MAOA, MAP2K1, MAP3K8, MAP7D2, MARCKSL1, MAST4, MCOLN3, MEF2A, MFSD2A, MICA, MICAL2, MLKL, MLLT11, MMP1, MMP10, MMP13, MN1, MOGS, MRGPRX3, MSN, MTSS1, MTUS1, MUC21, MXRA5, MYC, MYCL, MYEOV, MYLK, MYO10, MYO1B, MYO1C, N4BP1, NAA10, NAMPT, NANOS1, NCCRP1, NCF2, NCOA7, NDRG2, NECAP2, NEDD9, NEMP1, NEURL1B, NFIL3, NFKB1, NFKB2, NFKBIA, NFKBIE, NFKBIZ, NIBAN1, NID1, NLRP1, NMRK1, NOP2, NPNT, NR1D2, NR2F2, NRCAM, NRP1, NSFL1C, NT5DC3, OAS1, OAS2, OAS3, OGDH, OLFML2A, OSBP2, OSMR, OTUB2, P2RY6, PA2G4, PADI3, PAF1, PALMD, PARD6G, PARP12, PARP14, PARP9, PBX1, PCDH7, PCSK9, PCYOX1, PDCD4, PDE5A, PDGFB, PDIA5, PDK4, PDPN, PDZK1IP1, PEDS1, PER3, PGLYRP4, PGRMC2, PHTF2, PI3, PIK3R3, PKM, PLAT, PLAU, PLAUR, PLEK2, PLEKHA5, PLK3, PLSCR1, PML, PNP, POLR3E, POU2F2, PPARGC1A, PPDPF, PPIF, PPP1R15A, PPP2R1A, PPP4R3B, PRCP, PRDM1, PRELID1, PRELID2, PRKACB, PRODH, PROS1, PRSS23, PRSS3, PSMB8, PSMB9, PSMC3, PSME2, PSTPIP2, PTAFR, PTGS2, PTPRZ1, PUM2, PWP2, PXDN, RAB11FIP1, RAB15, RAB30, RANGAP1, RBM20, RELB, RFTN1, RHCG, RHOC, RHOF, RHOV, RIGI, RND1, RNF128, RPL17, RPL9, RRP1, S100A12, S100A7, S100A8, S100A9, S100P, SAA2, SACK1A, SAMD4A, SAMD9L, SAMHD1, SAT1, SBNO2, SCP2, SDC4, SELENOP, SEMA3E, SEMA4B, SEMA6A, SEMA7A, SERPINB1, SERPINB4, SERPINB8, SFRP1, SGPP2, SH3KBP1, SH3PXD2B, SH3RF2, SHB, SHMT2, SIPA1L1, SLAMF7, SLAMF9, SLC11A2, SLC15A2, SLC25A28, SLC25A37, SLC26A2, SLC35D1, SLC43A3, SLC6A14, SLC7A1, SLC7A8, SLF2, SLFN5, SLITRK6, SLK, SLPI, SMAD3, SMAD5, SOCS3, SOD2, SORL1, SOX6, SP100, SPARC, SPRR1A, SPRR2A, SPRR2D, SPRR2E, SPRY4, SPTLC3, SQLE, SQOR, SRGAP3, SRM, SRSF9, STAP2, STARD5, STAT1, STAT2, STAT5A, STC1, STK10, STK25, STON1, STRBP, SULF2, SUSD6, SYTL5, TAGLN2, TAP1, TAP2, TBC1D5, TBC1D8, TCF4, TCIM, TCN1, TENM2, TFCP2L1, TFPI2, TGFA, TGFB3, TGM1, TGM2, THBD, THSD1, TICAM1, TIMP3, TINF2, TLCD1, TLCD3A, TMEM131, TMEM171, TMEM50B, TMEM60, TMT1A, TNC, TNF, TNFAIP1, TNFAIP2, TNFAIP3, TNFRSF10A, TNFRSF10B, TNFSF14, TNIP1, TNKS2, TOP2A, TOR1B, TP53INP1, TPCN1, TRAF3, TRIB2, TRIM14, TRIM16, TRIM25, TRIM47, TRIML2, TSC22D3, TTC9, TUBA1A, TUBA1B, TUBA1C, TUBA4A, TUBB, TUBB2A, TUBB3, TUBB4B, TUBG1, TUFM, UBE2L6, UCK2, UFD1, UPP1, USB1, USP54, UST, VARS1, VAV3, VEGFA, VNN1, VSNL1, VTCN1, VWA8, WDHD1, WLS, WNT7A, WWC1, XDH, ZBED2, ZC3H12A, ZC3H12C, ZCCHC10, ZNF319, ZNF395, ZNF488, ZNF507, ZNF704, ZNFX1, ZP3, ZSWIM4

Column: Table_4.XLSX-GRN-ID
Caption: 81 genes are involved in the gene regulatory network (GRN) interacting with 38 TFs (**Supplementary Table S4**)  GRN interactions  Click here for additional data file
Genes (81): APC, AR, ASCL1, ATF2, ATF3, ATF4, ATM, BACH1, BRD7, CBFA2T3, CEBPB, CREB1, CREB5, CREM, DMAP1, E2F1, EGR1, EP300, ERG, ETS1, EZH2, FLI1, FOXA2, FOXF2, FOXO1, GABPA, GATA3, HBP1, HDAC1, HDAC2, HHEX, HIF1A, HNF4A, HOXD1, HOXD3, JUN, JUND, KLF4, MYC, MYCN, NF1, NFE2L2, NFKB1, NPM1, NR1H4, NR3C1, NR3C2, NRF1, PARP1, PAX6, PGR, PPARA, PPARG, PTTG1, RELA, RFX5, SIRT1, SMAD3, SMAD4, SMAD7, SMG6, SP1, SP3, SPI1, SREBF1, STAT1, STAT2, STAT3, STAT6, TFAP2A, TFAP2C, THRB, TP53, TWIST1, TWIST2, UPF2, USF1, USF2, WWP1, XBP1, YY1

Column: Table_4.XLSX-GRN-Target
Caption: 81 genes are involved in the gene regulatory network (GRN) interacting with 38 TFs (**Supplementary Table S4**)  GRN interactions  Click here for additional data file
Genes (38): ABCC1, ADAMTS1, ARF6, ATP1B1, BRD2, BRD4, CSNK2B, DDX21, DNMT1, ERP44, FAM162A, FBN1, GDF15, GFER, GPX1, HDAC2, HMOX1, HYOU1, IDE, IMPDH2, ITGB1, LOX, MAT2B, PCSK6, PLAT, POR, PVR, RDX, REEP5, RHOA, SCARB1, SIGMAR1, SPART, TCF12, TLE1, TOMM70, UPF1, WFS1

Column: Table_3.XLSX-ANTI-VIRAL-Target
Caption: targeting 143 number of host genes with anti-viral activity depicted in Figure 4B and (**Supplementary Table S3**)  List of reported anti-viral miRna interactions  Click here for additional data file
Genes (139): ABCC1, ADAM9, ALG8, AP2A2, AP2M1, AP3B1, ARF6, ATP13A3, ATP6AP1, ATP6V1A, BAG5, BCS1L, C1orf50, CENPF, CHMP2A, CHPF, CHPF2, CIT, CLCC1, CLIP4, COL6A1, CRTC3, CSDE1, CSNK2A2, CUL2, CYB5B, DCAF7, DCAKD, DCTPP1, DDX10, DDX21, DNAJC11, DNMT1, DPY19L1, EDEM3, EIF4H, ELOB, ELOC, EMC1, ERC1, ERMP1, ETFA, EXOSC2, F2RL1, FAM8A1, FBN1, FKBP7, FOXRED2, FYCO1, G3BP1, G3BP2, GCC1, GIGYF2, GNB1, GNG5, GOLGA2, GOLGA7, GPAA1, HDAC2, HMOX1, HOOK1, HS2ST1, HYOU1, IMPDH2, ITGB1, LARP1, MAP7D1, MARK2, MIB1, MIPOL1, MOV10, MRPS25, MRPS27, MYCBP2, NAT14, NEK9, NIN, NOL10, NPTX1, NSD2, NUP210, NUP214, NUP58, NUP62, NUP98, PABPC1, PDZD11, PIGO, PKP2, POFUT1, POLA2, PPT1, PRIM1, PRKAR2A, PRRC2B, PSMD8, PTBP2, PVR, QSOX2, RAB10, RAB1A, RAB5C, RAB8A, RAE1, RBM28, RBM41, RDX, REEP5, RHOA, RNF41, RPL36, RTN4, SBNO1, SCARB1, SCCPDH, SIGMAR1, SLC30A6, SLC30A7, SMOC1, SPART, SRP19, STC2, TBK1, TIMM29, TLE3, TMED5, TMEM97, TOMM70, TSLIG3A, TYSND1, UBAP2, UBAP2L, UGGT2, UPF1, ZC3H18, ZC3H7A, ZDHHC5, ZNF318, ZYG11B

Column: Table_1.XLSX-Sheet1-Unnamed_2
Caption: interactome consists of 26 SARS-CoV-2 (out of 29) proteins interacting with 332 human proteins (**Supplementary Table S1**)  Host–SARS-CoV-2 interaction data  Click here for additional data file
Genes (332): AAR2, AASS, AATF, ABCC1, ACAD9, ACADM, ACSL3, ADAM9, ADAMTS1, AGPS, AKAP8, AKAP8L, AKAP9, ALG11, ALG5, ALG8, ANO6, AP2A2, AP2M1, AP3B1, ARF6, ARL6IP6, ATE1, ATP13A3, ATP1B1, ATP5MG, ATP6AP1, ATP6V1A, BAG5, BCKDK, BCS1L, BRD2, BRD4, BZW2, C1orf50, CCDC86, CDK5RAP2, CENPF, CEP112, CEP135, CEP250, CEP350, CEP43, CEP68, CHMP2A, CHPF, CHPF2, CISD3, CIT, CLCC1, CLIP4, CNTRL, COL6A1, COLGALT1, COMT, COQ8B, CRTC3, CSDE1, CSNK2A2, CSNK2B, CUL2, CWC27, CYB5B, CYB5R3, DCAF7, DCAKD, DCTPP1, DDX10, DDX21, DNAJC11, DNAJC19, DNMT1, DPH5, DPY19L1, ECSIT, EDEM3, EIF4E2, EIF4H, ELOB, ELOC, EMC1, ERC1, ERGIC1, ERLEC1, ERMP1, ERO1B, ERP44, ETFA, EXOSC2, EXOSC3, EXOSC5, EXOSC8, F2RL1, FAM162A, FAM8A1, FAR2, FASTKD5, FBLN5, FBN1, FBN2, FBXL12, FKBP10, FKBP15, FKBP7, FOXRED2, FYCO1, G3BP1, G3BP2, GCC1, GCC2, GDF15, GFER, GGCX, GGH, GHITM, GIGYF2, GLA, GNB1, GNG5, GOLGA2, GOLGA3, GOLGA7, GOLGB1, GORASP1, GPAA1, GPX1, GRIPAP1, GRPEL1, GTF2F2, HDAC2, HEATR3, HECTD1, HMOX1, HOOK1, HS2ST1, HS6ST2, HSBP1, HYOU1, IDE, IL17RA, IMPDH2, INHBE, INTS4, ITGB1, JAKMIP1, LARP1, LARP4B, LARP7, LMAN2, LOX, MAP7D1, MARK1, MARK2, MARK3, MAT2B, MDN1, MEPCE, MFGE8, MIB1, MIPOL1, MOGS, MOV10, MPHOSPH10, MRPS2, MRPS25, MRPS27, MRPS5, MTARC1, MTCH1, MYCBP2, NARS2, NAT14, NDFIP2, NDUFAF1, NDUFAF2, NDUFB9, NEK9, NEU1, NGDN, NGLY1, NHERF1, NIN, NINL, NLRX1, NOL10, NPC2, NPTX1, NSD2, NUP210, NUP214, NUP54, NUP58, NUP62, NUP88, NUP98, NUTF2, OS9, PABPC1, PABPC4, PCNT, PCSK6, PDE4DIP, PDZD11, PIGO, PIGS, PITRM1, PKP2, PLAT, PLD3, PLEKHA5, PLEKHF2, PLOD2, PMPCA, PMPCB, POFUT1, POGLUT2, POGLUT3, POLA1, POLA2, POR, PPIL3, PPT1, PRIM1, PRIM2, PRKACA, PRKAR2A, PRKAR2B, PRRC2B, PSMD8, PTBP2, PTGES2, PUSL1, PVR, QSOX2, RAB10, RAB14, RAB18, RAB1A, RAB2A, RAB5C, RAB7A, RAB8A, RAE1, RALA, RAP1GDS1, RBM28, RBM41, RBX1, RDX, REEP5, REEP6, RETREG3, RHOA, RIPK1, RNF41, RPL36, RRP9, RTN4, SAAL1, SBNO1, SCAP, SCARB1, SCCPDH, SDF2, SELENOS, SEPSECS, SIGMAR1, SIL1, SIRT5, SLC25A21, SLC27A2, SLC30A6, SLC30A7, SLC30A9, SLC44A2, SLU7, SMOC1, SNIP1, SPART, SRP19, SRP54, SRP72, STC2, STOM, STOML2, SUN2, TAPT1, TARS2, TBCA, TBK1, TBKBP1, TCF12, THTPA, TIMM10, TIMM10B, TIMM29, TIMM8B, TIMM9, TLE1, TLE3, TLE5, TM2D3, TMED5, TMEM39B, TMEM97, TOMM70, TOR1A, TOR1AIP1, TRIM59, TRMT1, TSLIG3A, TUBGCP2, TUBGCP3, TYSND1, UBAP2, UBAP2L, UBXN8, UGGT2, UPF1, USP13, USP54, VPS11, VPS39, WASHC4, WFS1, YIF1A, ZC3H18, ZC3H7A, ZDHHC5, ZNF318, ZNF503, ZYG11B

Column: fgene-11-571274.nxml--Host_gene
Caption: GDF1, and ITGB1, directly targeting ORF3a and ORF8 among SARS-CoV-2 proteins as shown in **Table 1**  Hub genes identified from gene regulatory network analysisHMOX1DNMT1PLATGDF15ITGB1
Genes (5): DNMT1, GDF15, HMOX1, ITGB1, PLAT

Column: Table_8.xls-Influenza-Target
Caption: interacting with 21, 30, 43, and 33 in SARS-CoV-2, SARS-CoV, influenza, and measles, respectively (**Supplementary Table S8**)  miRNA–TF interaction analysis in respiratory viruses  Click here for additional data file
Genes (66): APEX1, AR, ASCL2, ASH1L, CEBPB, CREB1, CTCF, DNMT1, DNMT3B, E2F1, EED, EGR1, ETS1, EZH2, FOXD3, FOXF2, FOXJ1, FOXM1, FOXO3, GRHL2, HDAC1, HDAC2, HDAC4, HIF1A, HNF4A, JUN, KDM5B, KLF4, KLF5, LIN28A, MECP2, MYB, MYC, MYCN, MYOG, NF1, NFE2L2, NFKB1, OGG1, PAX5, PELP1, POU2F2, PPARA, PPARG, PTEN, RB1, RUNX1, RUNX2, SNAI1, SNAI2, SOX4, SP1, SREBF1, STAT3, SUZ12, TCF3, TFAP2A, TGFB1, TNFSF12, TP53, TP63, TP73, TWIST1, XBP1, ZEB1, ZEB2

Column: Table_8.xls-SARS-related-Target
Genes (41): APEX1, AR, ASH1L, CEBPB, CREB1, CTCF, DNMT3B, E2F1, EGR1, ETS1, EZH2, FOXO3, HIF1A, HNF4A, JUN, LIN28A, MYCN, MYOG, NF1, NFE2L2, NFKB1, OGG1, PAX5, POU2F2, PPARA, RUNX2, SNAI1, SOX4, SP1, SREBF1, SUZ12, TCF3, TFAP2A, TGFB1, TNFSF12, TP53, TP63, TP73, XBP1, ZEB1, ZEB2

Column: Table_8.xls-SARS-CoV-2-Target
Genes (34): CEBPB, CREB1, E2F1, EZH2, FOXJ1, FOXO3, HIF1A, HNF4A, JUN, KLF4, LIN28A, MYCN, MYF5, MYOCD, MYOD1, MYOG, NFE2L2, NFKB1, NR1H3, POU2F2, POU5F1, PPARA, RB1, RUNX1, SP1, SREBF1, SRF, TGFB1, TNFSF12, TP53, TP63, TP73, ZEB1, ZEB2

Column: Table_8.xls-Measles-Target
Genes (45): APEX1, AR, CEBPB, CREB1, DNMT1, DNMT3B, E2F1, EGR1, ETS1, EZH2, FOXO3, HIF1A, HNF4A, JUN, KLF4, MECP2, MYC, MYCN, MYF5, MYOCD, MYOD1, MYOG, NF1, NFE2L2, NFKB1, NR1H3, OGG1, PAX5, POU2F2, POU5F1, RUNX1, RUNX2, SOX4, SP1, SRF, STAT3, SUZ12, TCF3, TFAP2A, TGFB1, TNFSF12, TP53, TP63, TP73, XBP1
